Paper: PMC6691271
Source: Rummagene, which extracts columns of genes from supplementary tables. Genes are given as human symbols even where the study used another organism, and not in the table's order.

Column: mmr-20-03-2743.nxml--Primer
Caption: SYBR Green PCR Master Mix (Takara Biotechnology Co., Ltd.). Primer sequences are listed in **Table I**  Primer sequences for reverse transcription-quantitative PCRβ-actinBMP-9CCR2Collagen Ia1TGF-β1α-SMAMMP-2MMP-9CTGFMCP-1TNF-αIL-10PAI-1F4/80iNOSIL-1βIL-6IL-12IL-17
Genes (10): CCL2, CCN2, CCR2, GDF2, IL10, IL17A, IL6, MMP2, MMP9, SERPINE1
